Paper: PMC4732839
Gene lists read by software from the paper's tables and supplementary files (Rummagene). Names were converted to human gene symbols, whatever the organism studied; row order is not kept.

Column: mmr-13-02-1172.nxml--Gene
Caption: expressed (P<0.05). The names, χ2 values and P-values of these genes are shown in **Table III**  Distribution of differentially expressed genes in the cell cycle pathwayCCNB2mcm2YWHABCCNA2CDKN2CCdk1MCM6cdkn2bCCNB1CDC25AMad2l1MCM7CCNE1MCM4cdc20smc3pcnARAD21CDKN1ACCND1SMAD3TGFB1YWHAZYWHAGYWHAH
Genes (18): CCNA2 CCNB1 CCNB2 CCND1 CCNE1 CDC25A CDKN1A CDKN2C MCM4 MCM6 MCM7 RAD21 SMAD3 TGFB1 YWHAB YWHAG YWHAH YWHAZ
